Gene lists read by software from the paper's tables and supplementary files (Rummagene). Names were converted to human gene symbols, whatever the organism studied; row order is not kept.

Genes (27): PRKD2, CENPO, CTSH, C1orf216, PHACTR4, PTEN, MAST2, BACH2, SULT1A2, PLEKHM1, SLC22A5, ACAP1, HLA-A, RGS14, BATF3, ELK4, DOK6, WFS1, PPP1R14B, EED, SSBP4, ST7L, TYK2, FUT2, PRR15L, RAF1, GSDMB
Column: fimmu-16-1735004.nxml-Table_1-ID

Genes (10): ELK4, BATF3, CENPO, SULT1A2, ST7L, C1orf216, WFS1, MAST2, PHACTR4, HLA-A
Column: fimmu-16-1735004.nxml-Table_2-ID

Paper: PMC12867781
